Paper: PMC7238732
Source: Rummagene, which extracts columns of genes from supplementary tables. Genes are given as human symbols even where the study used another organism, and not in the table's order.

Column: 40104_2020_Article_456.nxml--Gene
Caption: to ER homeostasis and biogenesis, and cell differentiation and turnover are presented in Table **5**  Mammary gland expression (arbitrary units) of genes for endoplasmic reticulum homeostasis and biogenesis, and cell differentiation and turnover in dairy cows receiving abomasal infusions of saline (control; C), glucose (GG), and palm olein (LG) at low (LAA) and high (HAA) essential amino acid levels for 5 d1CASP3CCND1CDC42BPADDIT3DDIT4HSPA5MYCPPP1R15ARPS6RPL15XBP1SplicedUnsplicedSpliced/unspliced
Genes (26): UXT, PPP1R15A, IDH1, ME2, EIF2AK3, GAPDH, RPS6, CASP3, XBP1, DDIT3, MYC, EIF2A, EIF2B5, DDIT4, CSN2, RPL15, LALBA, CDC42BPA, RPS9, RPS6KB1, PCK2, HSPA5, CCND1, FASN, EIF4E, PRKAA1

Column: 40104_2020_Article_456.nxml--Unnamed_0
Genes (11): DDIT3, MYC, RPL15, HSPA5, DDIT4, PPP1R15A, XBP1, CCND1, RPS6, CASP3, CDC42BPA
